Paper: PMC7206964
Gene lists read by software from the paper's tables and supplementary files (Rummagene). Names were converted to human gene symbols, whatever the organism studied; row order is not kept.

Column: jitc-2019-000319supp001.xlsx-Supp_Table_1-Gene_Symbol
Genes (166): ABL1, ABL2, ABRAXAS1, ACVR1B, ADGRA2, AKT3, ALK, ALOX12B, APC, AR, ARID1A, ARID1B, AURKA, AXIN1, B2M, BAP1, BCOR, BCR, BIRC2, BLM, BRCA1, BRCA2, CARD11, CBL, CCN6, CD22, CDKN2C, CHD4, CHEK2, CREBBP, CRKL, CSF1R, DDB2, DDR2, DNMT3A, DNMT3B, EMSY, EPHA3, EPHB1, ERBB3, ERCC5, EWSR1, EXT1, FANCA, FANCB, FANCG, FANCM, FAT1, FGF10, FGF19, FH, FLT4, FOXL2, FRS2, GATA2, GATA4, GRIN2A, H3-3B, HDAC6, HSD3B1, ICOSLG, IDH1, IGF1R, INPP4A, INSR, IRS2, JUN, KAT6A, KDM5A, KDM5C, KDR, KEL, KMT2A, KMT2C, KMT2D, LATS1, LATS2, LRP1B, LZTR1, MAF, MAP2K2, MCL1, MDC1, MDM2, MEN1, MERTK, MSH3, MSH6, MTOR, NBN, NCOA3, NCOR1, NF2, NOTCH2, NOTCH3, NRAS, NSD2, NTRK1, NTRK2, NTRK3, NUP93, PBRM1, PHOX2B, PIK3C2B, PIK3C2G, PIK3CA, PIK3CB, PIK3CD, PIK3CG, PIK3R3, PIM1, PLK2, POT1, PRKDC, PTEN, PTK2, PTPRS, PTPRT, RAD50, RAD51C, RAD51D, RAD54B, RANBP2, RECQL4, RHOA, RICTOR, ROS1, RPS6KB2, SDHC, SETD2, SF3B1, SHQ1, SLIT2, SLX4, SMARCA4, SMARCD1, SNCAIP, SOX17, SPEN, SPOP, SPTA1, TAF1, TBX3, TEK, TENT5C, TERT, TET1, TET2, TLR4, TLR8, TMPRSS2, TNFAIP3, TOP1, TOP2A, TP53, TP53BP1, TP63, TRAF7, TSC1, TSC2, VHL, WAS, WEE1, WT1, XIAP, YES1

Column: jitc-2019-000319supp001.xlsx-Supp_Table_2_Amplifications-Unnamed_1
Genes (7): BRCA1, CCND1, CCND3, CCNE1, ERBB2, FGFR3, FGFR4
